Paper: PMC11811135
Source: Rummagene, which extracts columns of genes from supplementary tables. Genes are given as human symbols even where the study used another organism, and not in the table's order.

Column: 41467_2025_Article_56323.nxml-Table_1-SampleID
Genes (19): RPS24, RPS13, RPS5, HTR1E, RPS17, RPS29, PSMD1, FAU, RPS19, RPS28, RPS21, RPS25, RPS15, RPS18, RPS23, RPS20, RPS16, RPS26, RPS27
